Paper: PMC7470764
Source: Rummagene, which extracts columns of genes from supplementary tables. Genes are given as human symbols even where the study used another organism, and not in the table's order.

Column: mmc6.xlsx-Ovarian_cell_markers-Unnamed_0
Caption: TMPRSS2 or FURIN and moderate levels of ANPEP (~5% double-positive with TMPRSS2 or FURIN) (**Table S5**)  Table S5. Markers Identified based on scRNA-Seq Data, Related to Figures 2, 3, and 4
Genes (1328): DPY30, MDK, MAFB, LEPROT, EIF3J, RPL9, UBA52, ADGRE5, PSMD14, NDP, GMFG, USO1, SSR4, CTSW, MRPL11, TFPI, PPP1R14A, FST, FSCN1, CDC42, HSPA1B, ZFP36L1, COX4I1, NOP9, SUMO1, DYNLT1, EIF1B, MAP1B, CITED2, SELENOW, SLC25A6, NPC2, ABRACL, FDPS, TGFB1, PTPRC, VDAC3, ESAM, APOE, COL1A2, CAPZA1, METAP2, ALDOA, MYADM, RALB, NHP2, CD151, RTN4, PLP2, ACTN1, RPS7, ARHGAP29, PPA1, CHD1, RPL35, ATP5MF, SERTAD1, UBC, UBB, EZR, RPL38, MDH2, PALLD, TGIF1, BSG, RPL23A, TMEM14B, SNRPG, ICAM1, HLA-DMA, PPP4C, HIGD1A, GJA1, MARCKS, UBE2L3, PSMB2, LHFPL6, CYBA, CAVIN2, COX8A, VAMP8, EIF3F, RBP1, PABPN1, GTF3C6, CEBPB, RHOB, NASP, UBE2E3, ECHS1, RPL26L1, MKRN1, ST13, PNP, PTRHD1, IGFBP2, CYC1, CCL21, PHLDA2, TBCA, RPL6, ZFAND6, HIGD2A, MAP1LC3A, MRPL51, HIF1A, CNOT7, UBE2S, TSHZ2, ACTG1, GRB14, GIMAP6, INHBB, BCAT1, PLA2G12A, ST3GAL4, MAP2K3, SELENOS, ERP29, DPP7, DAAM1, NDUFS5, MT-CO3, DDIT4, MYDGF, LDB2, MRPL55, HERPUD1, ARID5A, DBI, ITGB2, GLUL, GNG5, HNRNPR, H2AZ2, MYH11, CATSPERE, NFIB, RPS15, SFRP4, FGF7, PHPT1, RPS26, FABP5, TXNDC17, TSPYL1, MRPS15, AKAP9, ANAPC11, NAA38, SNRPN, IGFBP4, GREB1, C12orf57, TMEM258, PPP1CC, RPS5, PLN, EPAS1, H2AX, MARCKSL1, LAPTM4B, ENSA, JUNB, CAV1, PPP1CA, EPDR1, FILIP1L, ARID4B, NDUFB2, PRMT2, TMEM97, EFHD1, RNF11, CCND2, CCDC3, TRMT112, STMN1, STK17A, LUZP1, VIM, BEX2, BTG3, MT2A, RPS25, HACD3, CD3D, FAM204A, G3BP2, DPYSL3, DAPL1, ARF4, ACP1, AEBP1, CHCHD2, BTG1, COA3, SARAF, CSRNP1, COXFA4, COL6A1, HSPA5, RHOG, NPM1, CD63, GATM, SRSF7, ERRFI1, ATP5MK, ANXA1, CDC42SE1, REEP6, DYNLRB1, ADM, PPP1R15A, METTL26, CAPZB, ADAMTS1, AMD1, RNF7, UBL5, PDIA4, LITAF, RPS27L, TCAF1, ITM2B, EPS8, ADGRL4, UQCRFS1, PARP1, CDC37, RHOA, TSPAN4, NEDD8, NET1, CREM, ATP5MC3, RPS3A, SELENOK, RASD1, SYPL1, EIF2AK2, MICOS10, C1S, MSI2, NDUFA12, PPP1R12A, BIRC3, LSM2, GIMAP7, CIAO2B, UBXN8, CNN1, SRP9, HSPB1, RPL13, PSMB7, SF3B5, TCEAL4, MT-ATP6, GTF2I, ADRM1, SELENOH, KLF10, PEG10, NUP214, RPL29, NAP1L1, UGCG, MT-ND3, SNAI1, MGST3, NR4A1, CALM2, LAPTM5, STOML2, COX7B, NDUFA2, HNRNPA0, MEAF6, KLF6, IFRD1, NDUFA7, ESD, PPP2R1A, LSM7, HLA-DQA1, SERP1, GASK1B, CHMP4B, NOP10, BTF3L4, MYL6, BANF1, MYO10, RPL23, UQCRC1, LRAT, PHLDA1, PLD3, PDCD5, PCBP2, CD37, ARHGDIA, PTGES3, HDAC2, NTRK2, FKBP1A, CSTB, ATP1B3, RPL7, ERH, MYC, ANXA6, TRA2B, MACROH2A1, POLR2F, ACTR3, CHMP5, TCF4, SKP1, PTP4A3, FAM177A1, CORO1A, IDH1, PRDX4, FKBP9, COX5B, VMP1, S100A4, ACTB, ECH1, MGST2, PSMA1, MT-CYB, DCN, HLA-DPA1, MAFF, GSTA4, COXFA4L2, UQCC2, SPINT2, PSMB11, VAPA, RPS29, ROMO1, MTUS1, GATA4, PLIN2, PSMA7, MAP3K7CL, MEX3B, OAZ1, ALOX5AP, PSMA5, SIGLEC11, PRMT1, TPM2, TUBB2A, NCOR2, TMED10, MYL12B, RAB5C, FCER1G, PPP1R10, GSN, KMT2E, SYAP1, SLC16A1, RBX1, CD74, ATP5MG, RPL18, HSPG2, CXCR4, PEBP1, DST, HNRNPH3, HNRNPD, SRSF9, HSD17B11, SH3BGRL, PRDX1, NME3, CMTM6, SELE, SAT1, ANKRD12, MT-ND4L, NDUFS8, GPX4, PTMS, COL4A2, RSRC2, EAPP, SERPINB9, PPHLN1, COX6B1, COPE, PPP1R2, CD59, GNAI1, TPT1, SPRR2F, CD2, UBE2A, FKBP3, DGUOK, CFLAR, PSMA3, TMSB10, RPS18, STOM, COTL1, KLF4, IER2, DAG1, RTRAF, PSMD7, NECTIN2, MBNL1, GRIK1, HS3ST1, EVI2B, SMDT1, TIMP1, DRC9, ARPC1A, TMEM123, AFF4, TSTD1, RBMX, STK4, CCDC90B, FXYD1, MTRFR, MAGOH, ISCU, TSPAN7, CAVIN3, ARL2BP, TUBB, TPM3, A2M, AP2S1, PCF11, IGFBP7, CTNNB1, TCEA3, TM7SF2, NDUFC2, CCN1, MPST, ATOX1, CRIP2, PSMA4, ARPC1B, SOCS3, TTC3, PSME2, UQCR10, CYCS, PSMB3, JAK1, NDUFB3, NICOL1, SNRPE, PRDX2, GPR183, MEF2C, ACTN4, AVPI1, DNAJA1, NSG1, RHEB, MAP4K4, RPS12, PSMC1, IFITM3, YPEL2, CCDC80, PAIP1, RPL27A, TNNI3, EMC10, CSRP1, IFIT3, RPL37A, MRPL23, SQLE, IFI6, MT1X, LPXN, CUEDC2, SIVA1, S100A6, DDAH2, HMGB2, SEC31A, EIF3E, LGALS3BP, PHB1, BAX, HSPA8, SYNE2, CARHSP1, CFH, ATP5PO, HDDC2, DNAJB11, LIFR, RSL1D1, POMP, MAP1LC3B, ACSL4, LPL, MANF, PARK7, KANK2, SAMSN1, DSP, SCAND1, PDLIM1, MRPL14, RPL13A, CNN3, APEX1, NME4, NDRG2, RPS15A, FLNA, MZT2B, NDUFA1, MAOB, TCF21, GNAS, HLA-C, TNFAIP3, SPRY1, TOB1, LMNA, PHEX, OSR2, YPEL5, CALCRL, IMPDH2, POLR2L, SRSF2, CCNL1, POLR2J, KRT8, GNG11, CCL2, TUBA1A, TUBA1C, ARPC5, EIF4EBP1, CEBPD, CLDN5, RHOBTB3, ANP32B, MRPL4, RBBP4, TJP1, PNRC1, ARHGDIB, LEPROTL1, SSBP1, IL32, TMEM147, RBPMS, GUK1, HLA-E, PAFAH1B3, PLAC9, SNRPD2, C6orf62, OCIAD1, PPIB, CTSS, NAMPT, FHL2, CPE, RPL36A, VDAC2, MYO1B, TAF7, ID1, NKG7, MIF, RGS2, IL6ST, B2M, COMMD6, IFITM1, CLEC14A, NDUFAF3, BEX1, CAVIN1, HLA-DRB5, COPS9, IFI27L1, MOB1A, SERPINE2, MGARP, FUS, TNFRSF10D, S100A10, ATP5IF1, NDUFA3, CRISPLD2, ENAH, IFI35, ARL6IP5, GADD45GIP1, ENPP2, RPS27A, NR4A2, SLC25A3, ACTA2, RPL34, GBP1, NR2F2, CYTIP, CALM1, ATF3, ZNF331, FXYD5, NME1, SEC61B, PGM1, HLA-A, SRSF3, HINT1, CYB5A, C1QBP, UQCRH, AKR1B1, CKS2, SUB1, GSTA1, PSMB1, WIPF1, OSER1, STAT3, ARF6, MYLIP, SLC38A2, LMCD1, HSPH1, SMIM30, RPL30, SLC2A3, ZNF385D, ATF4, ID3, ROCK1, CMTM3, RPS13, RNASEH2C, STAR, SH3BP5, RABAC1, PHF6, SPTSSA, DYNLL1, SERPINF1, MT-ND2, MYLK, HLA-B, TCEAL8, GTF2H5, RAB5IF, PYURF, EIF4A3, UAP1, CD55, DSTN, COL18A1, SERF2, VDAC1, ARC, NFKBIA, CLIC2, TMEM70, RPL36, CDH2, CFL1, ERG28, CFDP1, ATP5MC2, NDUFAB1, PLS3, ACSM3, PRELID1, ATP1B1, PSMB6, PLAT, LCMT1, LSM6, CAV2, YWHAE, PSMC3, ELOB, COX7C, C7, SLC25A5, ARGLU1, RPL14, TMEM219, RAB11A, COX5A, ANXA11, PRR15, NDUFB11, RCN2, BMPR2, SUMO3, NDUFA11, SCP2, EIF4A2, ADIRF, RSL24D1, IFI44, RPS20, ATP5MJ, HS6ST1, HTRA1, EID1, AKAP13, CD44, BZW1, NUTF2, INSIG1, PGLS, UGP2, ATP5F1B, PPP1R12B, HSP90AA1, WIPF3, NCOA7, ATP5F1E, OAT, EIF5A, RPL12, ARPC3, BTG2, LBH, RPSA, CD69, PPFIBP1, NXF1, MZT2A, NNMT, TIMM13, PIN1, SRSF5, GAPDH, SMARCE1, IRS1, CD52, MRPS21, RARRES2, TSPAN6, MRPL22, RPS8, CALR, ADAMTS5, RNASET2, NUDC, SNRPC, EDN1, RPL26, GEM, GPX3, HSP90AB1, RAN, CYRIB, PDGFRB, FAU, DAD1, PGK1, FLOT1, HSD17B1, HMGB1, EIF3H, LMOD1, CHCHD10, TPM1, CTTN, PSMB8, NONO, ARPC2, PRDX5, STING1, ATP5F1C, RPS9, BNIP3L, LY6E, TIMP3, UBE2K, PABPC1, TM4SF1, ARF5, GNAI3, PAIP2, MT-CO2, MRPL42, NDUFS7, FCGRT, SMC3, SRI, HNRNPA1, CCDC85B, FOS, JUN, RPL32, RPL5, PTN, CHIC2, LDHA, CYB5R3, COMT, MAP3K13, NPDC1, PTK2, KCTD12, GZMB, PEG3, RPL10A, ACADVL, TINAGL1, CD9, NENF, CALM3, PGAM1, LSM5, TUBB4B, MRPL16, POLR2G, ME2, CFI, RAP1B, C1R, EBPL, NDUFB6, NDUFV2, ENY2, STMP1, AQP1, CDC42SE2, LPAR6, FKBP4, FOSB, DUSP11, TOP1, ELOC, CLEC2B, RPL17, EMCN, SP100, GSTP1, SOWAHC, PSME1, UBA2, HNRNPF, S100B, TMA7, LGALS3, PRR13, TSC22D1, DDX51, C11orf96, NDUFB9, TAGLN2, TRAPPC4, UQCRB, COX6C, NDUFB7, MSN, LRRFIP1, RPL35A, RANBP1, SERPINH1, BCAM, RPL21, LAP3, RAC1, EIF4G1, RPL18A, HLA-DRB1, INHA, DDX24, SOX4, DUSP2, ATP6V1F, WASF1, RACK1, RAB6A, RHOC, ZNF706, DNAJB4, IER3, SF3B2, CWC15, HES1, SUPT4H1, RGS16, HSPA6, GLIPR1, NDUFS6, SNRPD1, H1-0, AXL, SPART, PSMD2, LIMD2, NUDT4, TXN, ZFP36, TPI1, YWHAZ, ATP6V0B, MPLKIP, PNKD, TMEM50A, RPL36AL, PNRC2, OAZ2, SMARCB1, JTB, CAPZA2, UBE2V2, TAGLN, NBL1, UQCR11, TBCB, TUBA4A, KLRB1, MAGED2, XBP1, BAMBI, DDX5, SRPX, DNAJB1, C19orf53, CD47, CAMTA1, IFNGR1, ETS2, RPS23, IFI16, SGCE, PLEKHJ1, CBX3, GADD45A, OSTC, NINJ1, MTHFD2, PLK2, FAM241A, BAZ1A, NDUFC1, DDX3X, RDX, NDUFS4, UQCRQ, TXN2, ITGB1, DDOST, KTN1, APP, DNPH1, FKBP8, LCP1, COX6A1, PPDPF, CST7, REL, ARID5B, NRN1, RILPL2, HMGN2, OGN, TXNDC12, VCAN, WWTR1, ELAVL1, SEC14L1, SPARC, MFAP4, NDUFB5, LDHB, DUSP6, MT-ND5, RPL39, CDKN1A, CLEC2D, LMBR1L, MT-ND4, PRSS23, PSMA2, LIMS1, HLA-DRA, SLC25A25, SOCS2, SAT2, LGALS1, GPX1, TMEM106C, ANAPC16, ANXA2, COX7A2, PSMB5, NOTCH3, RPL11, RPL7A, DUT, CNPY2, HBP1, GIMAP8, PIM1, RPS14, SRGN, CRYAB, TYMP, NAA50, MFAP2, FDFT1, BRD2, RPL24, CCNI, TOMM22, TOB2, SOD2, TYROBP, FRZB, RBM7, DDIT3, TCF25, MGP, DDX17, POLR2I, CALD1, COL6A2, HSD17B10, LSM4, JMJD1C, RPL8, EIF5, BGN, MYL6B, IVNS1ABP, RPLP0, ID2, GSTM3, RAD23B, INTS6, IFIT1, PFN1, AKAP12, UROS, PKIG, ISG20, PRCP, PTTG1IP, PIM3, SRP14, MDH1, SPARCL1, FN1, TSPO, WTAP, SCD, CD99, MLF1, GJA4, PGF, SDHC, AP1S2, CLIC1, ZC3HAV1, HHEX, PFDN4, MYCT1, SNRPD3, MACROH2A2, P3H2, HEXIM1, SERPING1, TRAPPC1, AURKAIP1, HNRNPA1L2, AP2M1, EEF2, TUFM, SPCS2, VWF, CCL14, RPLP1, TXNIP, DUSP1, POR, RPL28, TMEM120A, RAMP2, COL4A1, EMX2, CLNS1A, JPT1, RPS17, CHURC1, BBLN, NDUFA6, SELENOM, RPS4X, PPP1CB, RNF19A, CSRP2, PDIA6, NR5A2, SLIRP, RPL41, GADD45B, YWHAH, PCNP, COPS6, PDCD6, HSPA9, VPS29, SUMO2, HLA-DQB1, SNRPF, WSB1, SELENOT, OCIAD2, MORF4L2, ELF1, YAP1, EMP1, BEX3, HCST, SMS, TGFB1I1, CYP2E1, TSC22D3, ZNF428, PPP2R5C, AMH, DEPP1, OST4, NUPR1, PKM, RGCC, RSRP1, SGK1, TUBA1B, EEF1B2, UBE2D3, ATP6V0E1, GADD45G, HSPA1A, MT-ND1, YWHAB, MRPS6, SF3B6, GSPT1, EBF1, EPHX1, CAP1, RGS5, NDUFA13, EMP3, LSM3, NDFIP1, HSPA2, TSPO2, LSP1, HSDL2, SMARCA1, CIRBP, TMSB4X, RERGL, FTH1, CIB1, C9orf78, CCDC50, ATP5F1A, BEX4, CCNG1, TM4SF18, CKB, FXYD6, IGFBP5, ZC3H12A, ATP5ME, ISG15, KLRD1, BST2, TERF2IP, SELENOP, THBS1, IFI27, S100A16, VPS35, CRIP1, SDC2, DUSP23, BUB3, IFT25, HES4, CXCL2, ZBTB16, RPS3, NDUFB8, RRAD, RPL31, TCEAL9, MYL12A, EIF6, COPZ1, THBD, TMEM14A, HUWE1, EFNA1, MX1, PDLIM7, NEU1, NFE2L2, EEF1G, FDXR, RPS6, PPARG, DOK2, HLA-DPB1, SNU13, PSMD4, TNFSF10, TIMP2, TOPORS, ATP5PF, GUCY1A1, FOXP1, CCN2, UBE2I, GNL3, PLAAT3, DNAJB9, RPS24, RPL3, RBM8A, MFGE8, HMGN1, PCDH17, CD7, ATP5MC1, EIF4E, ARRDC3, TRAM1, RPL15, LAPTM4A, PUF60, MYL9, COL1A1, PECAM1, APOA1, CBX6, APRT, BLOC1S2, USP48, DMAC1, CD53, ANGPT2, SOD3, NDUFB10, MIDN, S100A11, ARL4A, KHDRBS1, IFITM2, HSBP1, EGR1, MT-CO1, MPC2, TMED9, DAZAP2, BAG3, ISYNA1, CLU, HOPX, BLOC1S1, SEC61G, PRRC2C, PLIN3, CTSD, ATP6V0D1, ACKR1, EGFL7, GZMA, PET100, PRKAR2B, DAB2, RPS19, ENO1, PRDX3, PDK4, H3-3A, RAB2A, IRF1, RPS16, IFI44L, RPL10, ITM2A, IL2RG, SH3BGRL3, SNRPB2, ELK1, KRT18, TIMM8B, GABARAPL2, RPS27, CCL5, YBX3, RPAIN, SDCBP, SQSTM1, LUM, P4HB

Column: mmc6.xlsx-Ovarian_cell_markers-gene
Caption: TMPRSS2 or FURIN and moderate levels of ANPEP (~5% double-positive with TMPRSS2 or FURIN) (**Table S5**)  Table S5. Markers Identified based on scRNA-Seq Data, Related to Figures 2, 3, and 4
Genes (1315): IFI16, UQCRFS1, DAAM1, MIDN, HNRNPA1L2, CYRIB, CALD1, SRSF5, NDFIP1, TUBA1C, KLRB1, RPL37A, COX7C, RHEB, SFRP4, SPINT2, PSMC1, FKBP4, AP1S2, SLC2A3, VDAC3, CHD1, PRMT1, CAPZB, DDOST, PAFAH1B3, SEC14L1, NAA50, CBX3, RPL10, VPS35, SCP2, TCEAL9, CPE, STMN1, LMNA, ACKR1, GPR183, LSM4, RPL35, APP, RPL26, SNRPF, SEC61B, ARPC1B, C1QBP, IFI27, ITGB2, CMTM3, BUB3, TPT1, YPEL5, CRIP2, KHDRBS1, RPS5, EIF4A3, RTN4, MT-ND5, CD53, SAT1, ME2, TMEM123, ISYNA1, FLOT1, GJA1, NDUFA7, CSRP2, MGST3, GEM, HSPA1B, CREM, ATF4, RPS8, PPP2R5C, EGFL7, MGP, SOD2, REL, TRMT112, BIRC3, SSBP1, EAPP, PLP2, OAZ2, TOB2, SERPINF1, RPL36, MPC2, HNRNPA1, PSMB6, NR4A1, CD44, UGP2, LIMD2, CALM2, HMGB2, AVPI1, ACTR3, ARF4, ADGRL4, SNRPB2, PHLDA2, MAP3K7CL, NDUFAF3, LSM2, MDH2, TMEM120A, MORF4L2, WASF1, PPP1CA, PRDX3, FAM204A, CORO1A, EIF3E, COXFA4L2, CTNNB1, NDUFB2, SAT2, RBMX, SNRPD3, PRCP, RPS9, HSPA1A, MPLKIP, CD7, AMH, ANXA2, LCP1, SIVA1, NSG1, LRAT, DMAC1, ADIRF, TMEM14A, USO1, VIM, MAOB, RPL21, CARHSP1, RPL3, SIGLEC11, NDUFS4, SH3BP5, PAIP1, AP2S1, LPAR6, AKAP13, COX6C, METAP2, TRA2B, RPL12, HLA-B, SRSF7, OSTC, ELOB, PSMA5, PABPN1, ADM, CEBPD, GIMAP8, WIPF1, SELENOK, KMT2E, ARPC5, COMT, DPY30, HLA-A, NR2F2, LAPTM4A, NME4, NDUFA6, RPL7, CDH2, PCDH17, ACTN4, ATP5ME, GNL3, HSD17B11, NME1, SP100, COX4I1, MRPL22, FXYD5, COPS6, SUB1, SRI, FOXP1, FST, BLOC1S1, RPL17, C19orf53, NPC2, CALM1, HBP1, YWHAE, CCL5, MT-CO1, RPS3A, NDUFB3, PEBP1, MPST, CAMTA1, TYMP, VMP1, C9orf78, KLF4, MEAF6, ZFAND6, MYL12A, MT-ND3, ENPP2, COPZ1, MFAP2, ICAM1, IGFBP5, UBL5, BMPR2, STING1, GSTA1, C1S, PSMD7, NDUFA13, SNU13, PNRC1, TNFAIP3, RPS26, PRDX2, GLIPR1, RPS7, CTSS, TMSB10, NASP, CALR, PPP1R15A, TRAM1, RPL36AL, COXFA4, RPS24, RAN, SNRPG, HSPG2, UROS, UQCC2, MYL12B, ROCK1, ATP6V1F, RPSA, TUBB, PEG10, TCAF1, IFITM1, EDN1, TAGLN2, GNAI1, CHMP4B, PLAAT3, DSP, MT-ATP6, NDUFB8, PTN, RPS27, CCN2, CD37, FDPS, PKIG, FCER1G, FHL2, PRMT2, LMBR1L, MYL6, PGF, MRPL55, LEPROT, SH3BGRL3, C1R, ATP1B1, COX5A, SUMO3, DNAJA1, MDH1, DUT, STMP1, CYBA, RSL1D1, FAM241A, ATP5PO, HES1, MSN, TUBA4A, ARF5, DAB2, HMGB1, RPS27L, VAMP8, ATOX1, MT-ND2, CCDC90B, ID2, DDX17, PET100, TGFB1, RAC1, RANBP1, NAP1L1, ARPC3, ACTA2, CAVIN3, HSP90AB1, RHOC, PTP4A3, COX7A2, TMEM14B, NOTCH3, NDUFA1, COA3, IFIT3, AFF4, ID3, CHURC1, HLA-DRB5, SNRPN, EIF4G1, RACK1, RPL18, ANP32B, ARHGDIB, POLR2I, CAV1, DUSP1, NDUFAB1, PIM1, TIMP2, MAP2K3, TUBA1B, ZNF385D, HIF1A, TPM3, ANAPC16, RPL23A, RHOBTB3, RPL31, TSPAN4, UBC, MRPL51, C11orf96, EZR, SCAND1, PDK4, HDDC2, ACTG1, ZC3H12A, HSPA6, HLA-DRA, MEF2C, TXNIP, MRPL11, DSTN, PRSS23, C6orf62, PARK7, DDX5, GAPDH, IDH1, HSDL2, PSMD14, RPS29, GREB1, DNPH1, CYC1, MDK, RERGL, IRF1, RPS12, UBB, LDB2, ECH1, NUP214, SYPL1, ATP5MJ, PFDN4, MIF, TMEM97, NDUFC1, C7, RPL18A, YWHAB, ATP5IF1, PGK1, LEPROTL1, SYNE2, NBL1, MYLIP, ATP5MF, PHB1, TNFSF10, GNG5, ITGB1, MT-CO2, MSI2, TCF25, RBBP4, SRP14, CIAO2B, IGFBP4, GNAI3, JUN, FKBP3, NAMPT, FKBP9, RNASEH2C, CDKN1A, MACROH2A2, ISG15, ESAM, PSMB2, DPP7, SNRPD2, SF3B5, UBXN8, HNRNPH3, MANF, TMEM219, INHA, HERPUD1, HSD17B1, PSMA4, PIN1, RPL9, MRPL14, ARRDC3, H2AX, FRZB, PDIA4, RNF7, EMP3, DEPP1, TMEM258, CIB1, OST4, FGF7, POR, PLD3, ID1, BEX4, SAMSN1, PRDX1, CWC15, CD69, PLIN3, RPL10A, TXN, GNAS, CCDC85B, PHLDA1, EIF5A, TXN2, STAT3, TSPYL1, PSMB1, HACD3, HS6ST1, ROMO1, APRT, NET1, FTH1, CCNL1, ISG20, PARP1, RPS14, VPS29, ACTN1, GBP1, MT-ND1, SRPX, JPT1, MT2A, RBP1, TINAGL1, HSPA8, SOX4, PTTG1IP, SOD3, APOA1, RARRES2, HDAC2, MZT2B, LDHA, RILPL2, UBA52, ATP5MC3, MT1X, PPP1R12A, IFIT1, ATP5MK, LITAF, SNRPE, RPL6, TM4SF18, TFPI, CDC42, TBCB, INTS6, MAP1B, ST13, H2AZ2, RPL5, NNMT, SGK1, SLC25A5, FSCN1, PPARG, TBCA, TOP1, SPRR2F, AMD1, MARCKS, LMCD1, TERF2IP, COL6A1, LAPTM4B, GUK1, CHCHD10, CKB, LBH, PLEKHJ1, ALDOA, MAP1LC3A, SERF2, RPL14, EIF4EBP1, EID1, MOB1A, RPL11, POMP, RPL35A, HLA-E, SELENOS, PRDX5, CLIC1, HIGD1A, RHOB, POLR2L, BAX, ERG28, MGARP, MYADM, ERRFI1, NDUFS8, RAMP2, RSL24D1, ATF3, MFAP4, NME3, HSP90AA1, SOCS2, VDAC1, OSR2, GSPT1, MRPS15, HSPA5, TMSB4X, FOS, GABARAPL2, STK4, HMGN2, HSBP1, SELENOW, ACADVL, TSC22D3, TNFRSF10D, PRRC2C, NEDD8, GPX3, ZFP36L1, CD74, ARID5A, MFGE8, MAP1LC3B, NRN1, RPS20, TNNI3, ARPC1A, SRSF3, HNRNPA0, RPL29, HCST, NDUFB7, YAP1, MBNL1, GMFG, ADRM1, ABRACL, BCAM, ECHS1, LSM3, PDLIM7, IER2, HOPX, DBI, EFNA1, USP48, PGAM1, RPS6, SUPT4H1, CD63, UGCG, GRB14, OAT, TOMM22, PIM3, AKR1B1, DRC9, ZNF706, ARGLU1, KLRD1, H1-0, DNAJB4, XBP1, CD2, CLU, TSTD1, TSC22D1, TMEM106C, TUBB4B, RPS13, CLIC2, EIF1B, COL6A2, MTRFR, CTTN, TSHZ2, PTGES3, JTB, MAGED2, TM7SF2, FOSB, ARL4A, PTK2, PTMS, MRPL42, DDIT4, ELOC, H3-3A, SLC25A6, AXL, PGLS, CDC42SE1, BST2, CIRBP, SCD, UQCRQ, HHEX, PPA1, NDUFS7, RAP1B, PSMC3, LCMT1, NOP10, MYL6B, CLDN5, COPS9, ATP6V0E1, PDIA6, S100A6, PDCD6, RDX, PCNP, SRGN, ETS2, NDRG2, UBE2I, RPL32, S100A4, CDC42SE2, PABPC1, KCTD12, ITM2A, HSPA9, PDCD5, TUBB2A, AEBP1, EPHX1, NUTF2, SKP1, CCNG1, DNAJB9, WIPF3, LRRFIP1, MRPL16, IVNS1ABP, GSTA4, YBX3, PTRHD1, STAR, ZNF428, GPX4, OCIAD2, YWHAZ, EEF2, NDUFA3, MEX3B, LSM7, PSMB7, BTG1, ANGPT2, RTRAF, CNN3, SMDT1, NDUFS6, PHPT1, ELF1, TSPAN6, CHCHD2, CXCL2, BSG, COX8A, UBE2A, SERPING1, PUF60, RNASET2, SERP1, PPFIBP1, TPM1, NCOA7, SUMO2, ARL2BP, RPS17, PALLD, IGFBP7, CLEC2D, TMEM70, RABAC1, RPS15A, CHIC2, HLA-DQB1, ANAPC11, ACSL4, TUBA1A, PHF6, ELAVL1, SRSF2, EPS8, PEG3, SELENOM, LGALS3BP, VAPA, NEU1, GIMAP7, LUM, UBE2V2, TMED9, SELENOP, ARHGAP29, PRDX4, KLF10, NENF, COL4A1, TCEAL4, IFNGR1, SLC16A1, MAP4K4, PSMA7, COL4A2, ZBTB16, UQCRC1, COMMD6, BEX3, BCAT1, COX6B1, SOWAHC, TMEM147, PPP2R1A, NUPR1, CSRNP1, APEX1, GSN, MAFF, RPL7A, JMJD1C, LUZP1, PECAM1, ENSA, SEC61G, NDUFB9, PRELID1, EIF2AK2, ENAH, STOM, UAP1, BEX1, FABP5, EIF3F, GUCY1A1, UQCR10, ISCU, CAP1, MRPL4, HMGN1, HNRNPF, IFITM2, NUDT4, HSPB1, STK17A, CRISPLD2, NDUFA12, RPS3, LGALS3, CD99, IMPDH2, B2M, HEXIM1, SUMO1, ADGRE5, MYC, GJA4, NPM1, RHOG, VWF, MRPS6, CRYAB, RNF11, SNAI1, SF3B2, PGM1, BGN, IGFBP2, HIGD2A, MYL9, RPL41, NUDC, GIMAP6, NR4A2, NDUFA11, CNN1, FXYD6, EBPL, HSPH1, MT-CYB, PSMD4, DYNLT1, WWTR1, S100A10, RPL34, TPI1, STOML2, SNRPC, NICOL1, NXF1, SARAF, ARL6IP5, AKAP12, EPDR1, BAMBI, CCL14, PLS3, GRIK1, EIF3H, TOPORS, MAGOH, IER3, CNPY2, FCGRT, NPDC1, CCDC50, IFI27L1, ZC3HAV1, TJP1, ACSM3, BTG3, COL1A2, CD52, GTF2I, FDXR, MYO1B, RAD23B, CAVIN1, RNF19A, ATP6V0B, AQP1, BAZ1A, DCN, GZMB, MRPL23, HLA-DMA, IFI35, KANK2, SELENOH, SYAP1, CLNS1A, NINJ1, RPLP0, PPDPF, CUEDC2, CKS2, DOK2, PKM, COL18A1, ESD, SELENOT, DPYSL3, CD151, DYNLL1, ST3GAL4, RPS15, BZW1, BNIP3L, SLC25A3, SDHC, RPS19, PSMD2, GADD45G, CD3D, ZFP36, TPM2, ERH, CLEC14A, SPARC, UBA2, BBLN, SQSTM1, TCEAL8, GATA4, ITM2B, S100B, SEC31A, RSRP1, CDC37, NDUFB10, SERPINE2, TUFM, LHFPL6, DST, COL1A1, CEBPB, CCDC80, FAM177A1, EEF1G, PDLIM1, ERP29, RALB, AP2M1, PPP1R2, NR5A2, FAU, EMCN, SMIM30, CTSW, NDP, RPL38, ATP5F1B, EIF6, RAB5C, SRSF9, NDUFC2, CLEC2B, BTG2, PLAT, NDUFS5, SGCE, RPL30, WSB1, PLK2, SSR4, IL32, RPL13, DUSP23, MYO10, ARF6, CYTIP, MACROH2A1, INSIG1, HLA-DPB1, ARC, RGS16, RAB2A, MYLK, EFHD1, PPP1CC, IRS1, NDUFB5, GNG11, REEP6, IFRD1, SF3B6, ATP5F1C, CFL1, TIMM8B, CD47, IL2RG, ENO1, ATP5MC1, TAGLN, APOE, CFLAR, ARID5B, EPAS1, PRR15, RPS25, KRT18, POLR2F, FN1, NKG7, POLR2G, BRD2, SMARCB1, RPL36A, SPART, JUNB, VCAN, SLIRP, CAPZA1, CRIP1, NCOR2, IFI6, CNOT7, COX7B, P3H2, ACP1, METTL26, IFI44, BTF3L4, S100A11, MKRN1, ZNF331, BAG3, MTHFD2, ARID4B, PSME1, OSER1, SERPINB9, RPL39, HLA-C, TSPO, RBM8A, TIMP3, CFI, CYB5R3, DAZAP2, RPL27A, TTC3, TCEA3, MARCKSL1, PPP1R14A, DAD1, LMOD1, CTSD, FKBP8, MYH11, CALM3, SPRY1, PLA2G12A, FILIP1L, ANXA6, PLN, PPP1R12B, ARHGDIA, C12orf57, RPS4X, DDIT3, BANF1, SELE, OGN, HSPA2, HNRNPD, PRKAR2B, TGIF1, SH3BGRL, LSP1, RPS27A, TCF4, PPHLN1, RASD1, DDAH2, LPXN, CHMP5, PSMB3, MAP3K13, RBM7, DDX24, IL6ST, HES4, SPARCL1, BEX2, GTF2H5, PSMB8, TMEM50A, EIF3J, HUWE1, ATP1B3, TM4SF1, SMARCE1, THBD, MZT2A, EIF5, YPEL2, CBX6, NFE2L2, SLC25A25, DUSP6, NDUFV2, TXNDC12, SERTAD1, IFITM3, PNKD, EMP1, GADD45B, NDUFB11, NECTIN2, FXYD1, SMS, COPE, RPL8, HNRNPR, CFDP1, GADD45GIP1, DNAJB1, ANXA1, GASK1B, EIF4E, RBPMS, TIMM13, RAB6A, ANKRD12, ENY2, SLC38A2, RPS18, VDAC2, PSME2, DYNLRB1, UQCRH, LAP3, PSMA2, CCND2, CCNI, SQLE, CALCRL, CFH, NFIB, MT-CO3, EMX2, HLA-DPA1, PFN1, ATP6V0D1, AKAP9, PDGFRB, EIF4A2, NHP2, ELK1, GTF3C6, GSTP1, CD9, RPS23, LSM6, HINT1, TOB1, TRAPPC1, PNP, HSD17B10, OCIAD1, SERPINH1, TMED10, ALOX5AP, CSTB, FLNA, RGCC, IFI44L, LIMS1, CAV2, DDX3X, BLOC1S2, SMARCA1, PCF11, HLA-DQA1, INHBB, PPP4C, PPP1R10, RGS5, NONO, PRR13, A2M, P4HB, LAPTM5, DGUOK, UQCRB, SDC2, COX6A1, RPL28, SPTSSA, ACTB, DAG1, PSMA1, PSMA3, CST7, PSMB5, CYB5A, GLUL, UBE2S, UQCR11, LY6E, EBF1, SDCBP, WTAP, CD55, DAPL1, TMA7, PCBP2, JAK1, S100A16, MYDGF, NTRK2, RPL23, RPL24, SOCS3, RAB11A, TAF7, CCL2, TRAPPC4, MYCT1, YWHAH, UBE2E3, PLIN2, RCN2, ATP5MC2, RPAIN, UBE2D3, PYURF, CMTM6, GADD45A, RGS2, CD59, SRP9, LDHB, MT-ND4, NDUFA2, NFKBIA, ATP5MG, ADAMTS1, RSRC2, LGALS1, CAVIN2, LIFR, TIMP1, CXCR4, MAFB, FUS, GZMA, PAIP2, RRAD, TCF21, POLR2J, KRT8, NAA38, EMC10, EVI2B, RAB5IF, MTUS1, LPL, HLA-DRB1, RPL26L1, PPIB, KTN1, LSM5, SNRPD1, GPX1, EEF1B2, MT-ND4L, TSPAN7, SMC3, COTL1, PLAC9, TXNDC17, MICOS10, ATP5F1E, RPLP1, PPP1CB, GSTM3, TGFB1I1, ATP5F1A, EGR1, RHOA, HTRA1, TYROBP, MGST2, CCN1, DUSP2, FDFT1, NDUFB6, MRPS21, PTPRC, GATM, CITED2, MX1, ARPC2, RBX1, OAZ1, UBE2L3, PHEX, PNRC2, CYCS, CSRP1, HS3ST1, KLF6, CCDC3, THBS1, RPL15, COX5B, CAPZA2, RPL13A, ATP5PF, AURKAIP1, FKBP1A, G3BP2, MLF1, RPS16, SPCS2

Column: mmc5.xlsx-tissue_cell_wise_specific_genes-Unnamed_6
Caption: DPP4+TMPRSS2+, and BSG+TMPRSS2+ cells in the major cell types of the MFI (see also **Table S4**)  Table S4. Co-expressed SCARFs in Human Germ and Somatic Tissues, Related to Figures 2 and 3A. Percentage of positive and double-positive cells in MFI, testis and somatic tissues; B. Enrichment of genes in specific cell types from each tissue; C. ACE2+TMPRSS2+, DPP4+TMPRSS2+, and BSG+TMPRSS2+ cells in the major cell types of the MFI in each sample
Genes (14): ANPEP, IFITM1, IFITM2, BSG, CTSL, TMPRSS2, TMPRSS4, IFITM3, CLEC4G, ACE2, LY6E, DPP4, CLEC4M, CTSB

Column: mmc3.xlsx-SCARFs-Confirmed_receptors_for_SARS-CoV-2
Caption: genes referred to as SARS-CoV-2 and coronavirus-associated receptors and factors (SCARFs) (Figure 1 A; **Table S2**)  Table S2. List of SARS-CoV-2 and Coronavirus-Associated Receptors and Factors, or SCARFs, Related to Figure 1
Genes (22): IFITM1, AP2A2, ZCRB1, FURIN, IFITM2, CHMP2A, TMPRSS11A, ACE2, CTSL, TMPRSS2, RAB1A, TOP3B, TMPRSS4, RAB14, LY6E, TMPRSS11B, IFITM3, CTSB, RAB10, AP2M1, TAPT1, RHOA
